Paper: PMC11067302
Gene lists read by software from the paper's tables and supplementary files (Rummagene). Names were converted to human gene symbols, whatever the organism studied; row order is not kept.

Column: 12964_2024_1636_MOESM1_ESM.docx-0-Gene_names
Genes (16): ARHGAP29, RHOD, TLR4, MAP3K21, IL3RA, YWHAE, UBR5, PSMA3, PSMC5, SFN, MAPK1, XRCC5, RAB21, C1orf35, LY6D, ARHGAP10
